Source: Rummagene, which extracts columns of genes from supplementary tables. Genes are given as human symbols even where the study used another organism, and not in the table's order.

Genes (13): SNAI1 CDH2 HIF1A EPCAM CD44 FN1 ALDH1A3 GAPDH TWIST1 MMP3 MYC VIM SNAI2
Column: 41523_2026_985_MOESM1_ESM.pdf-1-Human_genes

Paper: PMC13542080
